Source: Rummagene, which extracts columns of genes from supplementary tables. Genes are given as human symbols even where the study used another organism, and not in the table's order.

Genes (5): C2 C3 C4A C5 C6
Column: hdy2016128x9.xls-Supplementary_Table_6-Early_vs_late_flowering_landraces_comparison; hdy2016128x8.xls-supplementary_table_5-Unnamed_1
Caption: Click here for additional data file

Paper: PMC5520532
